Paper: PMC11618752
Gene lists read by software from the paper's tables and supplementary files (Rummagene). Names were converted to human gene symbols, whatever the organism studied; row order is not kept.

Column: 41467_2024_54978_MOESM4_ESM.xlsx-Fig4-Unnamed_5
Genes (37): CUL9 DTX3L HECTD1 HERC1 HERC2 HERC5 HUWE1 LTN1 MEX3A MEX3D MID1 NFX1 PDZRN3 PHRF1 PRPF19 RBBP6 RBX1 RNF20 RNF213 RNF40 SCAF11 TRIM21 TRIM24 TRIM25 TRIM26 TRIM28 TRIM3 TRIM33 TRIM41 TRIM56 TRIP12 UBE3C UBR4 UBR5 VPS18 VPS8 ZNF598
